Paper: PMC8987116
Gene lists read by software from the paper's tables and supplementary files (Rummagene). Names were converted to human gene symbols, whatever the organism studied; row order is not kept.

Column: DataSheet2.doc-0-Sample
Caption: Click here for additional data file
Genes (29): ACTA1 AHSG ALB ALDH1A1 ANXA1 ANXA8 APOA1 BPI C3 CCT6A EEF1G EIF4A1 EIF5A ENO3 FKBP4 GC HP HPX HSP90AA1 HSP90B1 MMP1 OGN PON1 S100A12 TF TPI1 TPM2 VDAC1 VDAC2

Column: DataSheet2.doc-1-SAMPLE
Caption: Click here for additional data file
Genes (29): ADH5 ANXA1 B2M C8G CAPZA2 CAST CD14 CKM CORO1B CRP CYB5A CYCS EEF1G FLNB FMOD GC HP ITIH3 PKM PPP1CB PPP2CA PPP2CB SAA2 TGFBI TPM1 TPT1 TXN WARS1 YWHAQ

Column: DataSheet2.doc-2-sample
Caption: Click here for additional data file
Genes (29): ALDH1A1 APOA1 APOD BPI CAMP CAPN2 CCT6A CRP CYB5A EEF1G EZR FGB FTH1 HPX HSP90AA1 ITIH3 LDHA P4HB PKM PON1 PPP1CA S100A12 S100A9 TF TGFBI TPI1 VDAC1 VDAC2 YWHAQ
